Paper: PMC9343854
Source: Rummagene, which extracts columns of genes from supplementary tables. Genes are given as human symbols even where the study used another organism, and not in the table's order.

Column: Table4.XLS-Sheet1-Table_S2a_28_shared_DJSEGs_in_TCGA; Table5.XLS-Sheet1-Table_S2b_28_shared_DJSEGs_in_GSE84437
Caption: Click here for additional data file
Genes (29): CCND1 CNTFR CSF2 CSF2RA EPO GH2 GHR ID1 IFNA1 IFNA8 IFNB1 IFNG IFNK IL11 IL13RA2 IL20RB IL23A IL24 IL2RA IL3 IL4 LIF LIFR OSM OSMR PIM1 SPRY4 STAT1 TSLP

Column: Table2.XLS-Sheet1-Unnamed_1
Caption: Click here for additional data file
Genes (155): AKT1 AKT2 AKT3 BCL2L1 CBL CBLB CBLC CCND1 CCND2 CCND3 CISH CLCF1 CNTF CNTFR CREBBP CRLF2 CSF2 CSF2RA CSF2RB CSF3 CSF3R CSH1 CTF1 EP300 EPO EPOR GH1 GH2 GHR GRB2 IFNA1 IFNA10 IFNA13 IFNA14 IFNA16 IFNA17 IFNA2 IFNA21 IFNA4 IFNA5 IFNA6 IFNA7 IFNA8 IFNAR1 IFNAR2 IFNB1 IFNE IFNG IFNGR1 IFNGR2 IFNK IFNL1 IFNL2 IFNL3 IFNLR1 IFNW1 IL10 IL10RA IL10RB IL11 IL11RA IL12A IL12B IL12RB1 IL12RB2 IL13 IL13RA1 IL13RA2 IL15 IL15RA IL19 IL2 IL20 IL20RA IL20RB IL21 IL21R IL22 IL22RA1 IL22RA2 IL23A IL23R IL24 IL26 IL2RA IL2RB IL2RG IL3 IL3RA IL4 IL4R IL5 IL5RA IL6 IL6R IL6ST IL7 IL7R IL9 IL9R IRF9 JAK1 JAK2 JAK3 LEP LEPR LIF LIFR MPL MYC OSM OSMR PIAS1 PIAS2 PIAS3 PIAS4 PIK3CA PIK3CB PIK3CD PIK3CG PIK3R1 PIK3R2 PIK3R3 PIK3R5 PIM1 PRL PRLR PTPN11 PTPN6 SOCS1 SOCS2 SOCS3 SOCS4 SOCS5 SOCS7 SOS1 SOS2 SPRED1 SPRED2 SPRY1 SPRY2 SPRY3 SPRY4 STAM STAM2 STAT1 STAT2 STAT3 STAT4 STAT5A STAT5B STAT6 TPO TSLP TYK2
